Source: Rummagene, which extracts columns of genes from supplementary tables. Genes are given as human symbols even where the study used another organism, and not in the table's order.

Genes (923): UBR5, APTX, SENP6, WAPL, MAPK9, LRP2, TINCR, ZNF695, SMPD4, DENND5A, PES1, TMEM128, SERPINH1, OSGEP, ULK4, HNRNPH3, DOCK3, HSPA6, CREBRF, ZSWIM4, MAST4, HOXD10, CTDSPL2, TBX3, PTEN, ARID4B, PXDN, MKI67, GNB2, BIN1, MAPK1IP1L, NXF1, NAF1, ABCB8, ZSCAN30, HOMER2, KDM1A, MAP3K2, H3-3A, ZYG11A, BTF3, ETV3, TARS2, FAM133B, BMPR2, BHLHE22, NIBAN1, TMEM236, KANSL1L, ARHGAP35, SAFB, MCM3, XRN1, AKAP9, UBP1, NAP1L1, CCDC14, AFF4, ACER2, ZNF514, BUB1, INTU, NAPA, TDRKH, MAP3K13, DIAPH3, DNHD1, PSMD1, AEBP2, EIF2A, GARRE1, UBR3, ARFIP2, MYSM1, RBM33, FOSL2, FAM53C, EXOSC9, CCDC150, USP32, XNDC1N, ZNF224, PAK1, NAA15, RNF169, POLK, PRKCI, CYLD, SDE2, FAT1, ANKRD11, HELZ2, ICE2, RDH11, CCDC88A, NABP1, HPS4, POLR2A, H3C10, ACTN2, SRSF4, CHERP, DNAJA4, ASPH, LRRC51, TNFRSF9, SRP54, ZCCHC14, ZNF24, SHPRH, LSG1, ZNF562, NRDC, LRP6, STK4, GTPBP8, RABL6, CLASP1, SFRP1, CYB5R1, RPS24, ROCK1, SLC4A1AP, GTPBP1, RIOK3, CPEB4, ZNF891, IFRD1, EXOC6B, CELSR3, SLC1A3, ZNF699, NAA60, MACROH2A2, OVGP1, NBPF8, SLC35G1, TMX3, SMCHD1, NKAPD1, COPA, RFPL4A, DYNC2I1, NDEL1, LZTS3, NASP, LSMEM1, BBIP1, BLTP3A, CAPZA1, TMEM151A, BRWD1, CHIC2, ABCE1, GNGT1, HAT1, HSPH1, ANKRD1, FBXW4, PUM1, MAU2, CFAP70, PEAK1, RLF, TCP1, ZBTB11, NUP210, TMEM167B, BARHL2, ERCC6L2, ENO3, ATL2, PALS2, SCML1, NET1, RAB18, FBXO22, NUP153, IL17RB, MSL2, SLC16A3, TSHZ2, ZXDC, CTTNBP2NL, TBC1D12, SCAF11, CASK, SOS1, TSPYL4, TMEM183A, ANAPC5, ETF1, HACE1, GLS, MIB1, MTR, HACD3, PIK3R4, PPM1L, ZDHHC6, POM121, ZDHHC17, MTHFSD, CHORDC1, TANC1, PLEKHM3, RASAL2, NEK3, CGGBP1, CRYBG3, ACTN4, KCND1, PMS2, DST, PAFAH1B1, ACIN1, MDN1, SLC35A3, PXDNL, SETX, AJUBA, CTTN, CCNL1, FOXJ1, FUT1, SYT4, VPS13A, HDAC2, LARP1, IPO5, NUP58, ATP11B, ITGB3BP, FBXO7, ARF5, SPTAN1, NISCH, ZFR, ARHGEF37, MAN2A1, DDX21, ZNF302, ZNF460, OTUD4, TRIM72, DNAH17, CDK13, RAB3GAP1, PRRC2B, DCAF10, ZNF746, RCN2, FUBP1, NGLY1, N4BP2L2, NUP50, HSPG2, DUSP10, TBX20, SAMD4B, SLC25A46, MBNL1, GABRR2, ZNF654, STRN4, DRC11L, HERC1, BTBD2, SGMS1, TYMS, TFG, SPCS3, NOL8, ADNP2, PNISR, DDX42, DMTF1, ACKR4, MYO6, GNL3L, RRP12, F8, DMD, STARD9, USP1, TMEM161B, SP3, USP22, CHGB, VPS8, ELF1, TAF2, SLIT2, NGFR, ZNF75A, SMNDC1, IGF2R, FBXW7, ARID1B, INSM2, YIPF6, RAB39A, CFAP141, AKT2, CCNT2, GARS1, GMFB, PER2, EIF3B, MED17, SLC39A9, CHAC1, ZSWIM8, KLHL11, EIF5B, E2F7, ATP6V1B2, ATF3, MRC1, KIDINS220, KICS2, COPB2, CLIP1, UBE3A, ZNF425, SAAL1, ARFGEF1, LZTS2, EFNB2, FAM193A, SREK1, BUD31, TTL, ANKRD10, KMT2C, AMOT, ATM, FYTTD1, CDKN2B, CD46, POM121C, SDHA, BTN2A2, FBXO11, ZNF274, BLCAP, BTAF1, PDK3, VEGFA, CHUK, LRP1, NDUFA2, P3H2, PAWR, GMNN, LTBP1, ANAPC7, H3C6, ST7L, QKI, AQR, MGST3, ARF1, KLF10, FBXO3, FANCI, ATG12, GCM1, EXOC1, UBA5, KLF5, SYMPK, EGR3, KPNB1, DICER1, CABIN1, GCLC, AFDN, GRK2, FMNL2, ONECUT3, TAOK2, UBR4, CD164, PIAS2, COG2, ATP13A3, TBL1XR1, EIF4B, FAR1, KIAA1958, C2CD3, SLC22A5, TAF11, RELA, DDX11, PLK4, AKIRIN2, LRP4, MARCHF5, MAP3K20, SETD5, PCID2, STOML1, WEE1, ARFGEF3, PICALM, EDRF1, TSTD2, OGA, H2BC15, MCCC2, SRBD1, GNAS, TRA2B, KDM6A, CHFR, SKP2, AACS, IVNS1ABP, KRI1, DPM1, CACHD1, ALMS1, TMEM131, BSN, ZKSCAN5, PSME4, EP400, SCG2, LRRTM2, SMC4, MLXIP, SECISBP2, ZNF655, ACTR3, HERC2, GCNT7, TUBE1, ZSWIM6, DEPDC1, DCHS1, RASEF, CACTIN, TET2, HMGCL, MACF1, DOCK1, UHRF2, FYCO1, EPN1, FYN, CD47, UBE2G2, MAP3K15, MSI2, PAXBP1, CACNG5, DCTN2, NAP1L4, KCTD10, KHDRBS1, XKR7, SLC9A1, HES7, SDC3, TOP2B, ZNF317, NTPCR, WDR75, PHF2, DNAJB11, ZNF724, H3C12, BMAL1, ZNF350, DNAH7, CCDC122, EPC1, SEC22C, TMED5, NECTIN3, SIK3, CEP83, NCR3LG1, EIF3F, ALG10B, PAXIP1, USP38, FLCN, UTP15, G2E3, RIGI, ANKFY1, GPR50, VSIR, FANCC, PPP1R9B, MED16, KRCC1, ZNF518A, FOXE1, RAE1, SMURF2, SLC2A12, UBE2Z, PPP5C, ZMYM4, PPP2R1A, AMD1, SLC25A28, ETV5, GNG13, PPP1R15B, FUS, MOB1B, E2F3, BZW2, TLL2, DSP, DDX18, NLRP14, LSM8, USP33, H2AC16, SAR1A, POGZ, IMMP1L, CSNK2A1, DIPK2A, USP34, AASS, ACVR1, GPATCH2L, DYNC1LI2, ENY2, MED15, TIGD4, KDM7A, KRR1, STX18, PIGG, EFCAB14, DDX39A, ZRANB2, XRCC2, UBAP2L, DZIP3, PHIP, HMGB1, DIS3L2, SOWAHD, MTF2, MCM10, ERV3-1, SLC25A3, GIGYF2, BEST1, OSBPL2, LRRC43, CLSTN2, CEL, SCG3, ATR, DNAH6, FAM222A, GOLGB1, KPNA4, ZC3H12B, ZCCHC9, PRKAA2, MED1, GOLGA2, AMH, FANCM, H1-2, HSP90AB1, AGPAT4, RAB11FIP4, NKRF, SLC24A4, QRSL1, CMIP, ERCC4, SART3, ATAD3B, WDR33, SLC7A11, SLC25A29, ADGRL2, METTL22, SEC61A1, IARS1, CSPP1, RBM39, RPL27A, TUG1, IREB2, CHD6, HECTD2, CLK1, PPAT, PRKAB2, CLINT1, FRA10AC1, ANKRD61, AGAP4, MCM3AP, STC2, CSNK1A1, DCUN1D5, GOLGA8T, CBARP, CHM, RPS6, SERPINB6, EVL, AHCTF1, UBALD1, IST1, MYEF2, UQCRC2, EBLN2, GBF1, CUBN, SFXN1, SNX2, RABGAP1L, WLS, ERCC6, SRSF11, DYRK1A, RBMX, SGSH, EIF3E, NAIF1, POLI, NBR1, ZNF507, ITGAV, HS6ST3, EIF4E, AHSA1, GLB1L2, CBX6, PCNP, CDK12, DNMBP, PRKDC, DEAF1, NAE1, JAM3, LRIF1, INF2, CSGALNACT2, NF1, ACSL4, HDLBP, SV2C, WARS1, QSER1, KNTC1, PCNX2, RASSF9, ZMYM2, SUN1, MAP3K12, SKIL, DUS4L, FBRS, RNF103, ZMAT3, ASNS, PPP1R37, IRS4, TSTD3P, SLC38A1, CFAP53, RSPRY1, CYP46A1, GOSR1, TRAF4, ZNF697, UBE3C, DPY19L1, UBE3B, DDX17, NPHP4, USP7, SUCLG1, NEK2, MRPS22, FGFRL1, KLHL29, CTNND1, RELT, TRMT13, PAPOLA, THUMPD1, RPS6KL1, FXR1, TCERG1, ZSCAN25, CAND1, YME1L1, NUP205, UBA2, FNBP1L, ELP1, DLST, UGGT2, CA2, CTSZ, MAPK12, SLC35F1, NIFK, TAB3, SPAG9, PRPF38A, PPHLN1, U2SURP, POC1B, PCSK7, HDGFL3, MAPK8IP3, SEPTIN7, TTBK2, HBS1L, RBM23, SLC30A7, KDM5B, CENPK, KIF13B, CEP43, CLK3, CSRNP1, CEP295, AAR2, APOL2, AARS1, CREB5, PPP1R15A, USH1C, STIP1, TRA2A, ZSCAN9, YEATS2, H2BC5, BAG3, SESN2, PLEKHH1, RFC5, SLCO2A1, IRS2, CARS1, CCNG2, PREX1, UBXN4, GPR3, MTOR, CENPL, ELP2, NHLH1, WDR27, FOXO3B, TCF4, PIGT, DHX36, DHRS2, LARS1, IRF2BP2, BCOR, ZNF283, GPBP1L1, FBN1, PCDH10, PRPF38B, MKLN1, GEN1, MED23, PTPDC1, DUSP16, ZNF354B, DHX15, TYW5, DDX1, UBA1, DCAF8, ASPSCR1, EEF1A2, ABCC2, CCNL2, SLC25A44, ZSWIM9, RPL10A, ZNF519, BNIP3, IGF2BP2, SPDL1, MAP3K1, COL27A1, ISG20, RREB1, CLCN5, STT3B, CHD1, HSPA12A, MYH10, ZNF621, CMYA5, SRP19, TRIP12, LRP1B, PRKAR1A, EZH2, HDAC8, CNTRL, MACROH2A1, SRSF10, GTF3C3, PIP5K1C, PPP6R3, POLQ, ETNK1, PHF20L1, CEP78, YARS1, NUP85, FAT4, NUMB, USP36, HECTD4, KCNK5, RAC1, MIPOL1, ERVK3-1, WDR26, SCUBE3, METTL3, MFN2, POLR2B, PMM2, CCDC88C, SLC44A5, SDF2, TYW1B, GNL2, ABL1, ARHGAP17, ARHGAP32, NBPF15, WSB1, RPRD1A, ZNF14, DCAF4L1, CEP95, USP49, THUMPD2, SUPV3L1, DNAJB6, SLC20A1, TBC1D15, SHC2, H1-0, HSPD1, ZNF226, MTBP, MCM5, CAMSAP2, GTF2H1, HCFC2, LRTM3, CHRM4, BSDC1, MAP3K7, ESCO2, ZNF579, AP3D1, EP300, FANCB, FOXQ1, ITSN1, HMCN1, CSE1L, CEP290, RPS6KB1, PSTK, ARHGEF12, TERF1, CLTC, CCDC136, LAMP1, SCML2, ARIH1, H2BC21, FANCL, NADK, ZNF449, CCT8, NBPF10, PNP, ZSCAN12, TTC24, ZBED5, STRIP1, OTUD7B, MASP2, KDM4B, KCNB1, DNAAF9, UACA, RSL24D1, HCFC1, SLC25A36, E2F8, GPR137C, DCAF17, TPP2, ZNF195, RPL3, PHLDB3, MTMR9, RANBP2
Column: media-2.xlsx-Supplementary_Table_3-Supplementary_Table_3_1064_DEGs_from_A-KINACT_effector_cells

Genes (373): ZNF773, TANC1, DCAF10, RHBDD3, TET2, RNF122, JUNB, IGF2R, DNAH17, ACKR4, ZNF134, PRKD3, TMEM178B, SERPINH1, U2SURP, CREB5, SLC6A17, RPRM, FUT1, FOXD3, STX18, ZSCAN12, MYSM1, SPRY2, ZNF14, PAXBP1, TBC1D8B, TMEM131, INTU, TFCP2L1, UBE3C, NEMP2, MOB1B, FBXW7, MRC1, BTBD2, RBM39, TTC39A, SPCS3, GLS, BSN, EGR1, LRTM3, GNGT1, ZSCAN9, KDM4B, NACAD, ZNF572, DCHS1, RLF, SCML1, SORCS1, TYW5, CHUK, CENPL, VWA1, ARHGAP29, MAP3K7, ZMYM2, PSIP1, BHLHE22, IRS2, ZC3H11B, RPL32, NDUFA13, TIGD4, ZNF77, HSPA6, ARIH1, HDGFL3, SRP19, H3C6, YARS1, SP3, PSAP, LAMP1, ATRX, HIBCH, PCDH10, WDR33, FSTL3, GBF1, ATF6, FOXJ1, CSNK1A1, EPC1, DNMBP, NBPF10, DHX36, CBARP, DCAF4L1, DIAPH3, SLC38A1, MCL1, SHANK1, RRP12, RELT, ARL14, CUX2, EFNA2, KRI1, RAB3B, CMYA5, RBMS3, ATL2, SLC2A12, MOXD1, SHISA2, ASPH, EEF1A2, ARFIP2, TBX20, JAG1, H2BC21, FXR1, NXF1, RAB39A, NIT1, ZNF429, TCERG1, ACTN4, MSI2, TMPO, NUMBL, MAB21L1, H2BC26, UHRF2, ZNF274, ARC, ELFN2, VSIR, MAP3K13, HSPA1B, DNAH7, CUBN, USP34, FAR1, EIF3E, DUS3L, SACK1G, GARS1, USP7, PPP2R1A, DUSP5, MASP2, CHRM4, OVGP1, ZRANB2, DUSP4, OPRD1, BET1, GLIPR1, EP300, ERCC4, SCG2, TNFRSF9, ZFTRAF1, SEPTIN7, ZNF551, ARHGAP17, BTN2A2, RABL6, DUSP1, KDM7A, CCNL1, ANKRD1, PMAIP1, SGMS1, TMEFF1, BMP2, FAT4, ATF3, SPDL1, GABBR2, IP6K2, ZC3H14, VIM, NDUFB9, HBEGF, HSPA14, TMEM151A, CSRNP1, DHX15, VIRMA, LATS2, SLC39A9, RPL24, DUSP10, FOSL2, EPHA2, COG5, HBS1L, SMC4, CHST1, PCNX2, NOTUM, HSD17B12, CAPZA1, H3C10, KCNJ4, NUP58, SOCS3, CFAP58, SPAG9, OGA, ZNF24, MYEF2, RSL24D1, IRF2BP2, LRATD2, CEP83, PAPOLA, RPS24, MAP3K2, USP1, RSRC2, AFF4, TRMT13, SPRED2, ITGB3BP, ZNF195, ASPSCR1, GPATCH2L, ATP6V1B2, RPL10A, RPSA, CEP295, ZNF419, ZIC1, DICER1, BBIP1, OSBPL9, ATP13A3, GPR3, ZNF776, ARFGEF3, WNT6, NOCT, NCAPH2, PLEKHH1, HSP90AA1, ONECUT3, KCTD10, LRRTM2, NAPA, H2BC15, RFPL4A, PPP1R15A, PPP1R15B, DEK, SETX, ZNF416, NHLH1, LRP1B, DNAJB6, PDX1, MAP3K20, KLHL29, AGPAT4, UNCX, PDS5B, LBH, DENND5A, RNF169, CLK1, THUMPD2, SLC7A11, UBR3, SLC38A9, TRA2B, UBR4, HDAC7, DNAH11, ENO3, LRP4, BEST1, ETV5, RPL3, ZXDA, YME1L1, FYN, TUBE1, CEP290, GPRC5A, NECTIN3, FOXQ1, SLC9A1, MGAT3, SUB1, FOXL1, SHPRH, BCOR, WAPL, STK4, GABRR2, DDX3X, RNF103, TLX3, SLC6A15, RABGAP1L, GCM1, RASD2, SV2C, ZSWIM6, IARS1, RPS3, CFAP184, HELZ2, RASEF, IVNS1ABP, SBK1, ZNF10, HECTD2, CREBRF, TCIM, SDE2, UBE3A, DUSP16, OLFM2, ZNF697, AMH, PPP1R1A, EGR3, PNMA2, KLHL25, FRZB, INSM2, CSNK1E, ZNF460, TMEM161B, CMIP, POLG, CEP95, ZNF350, CREBZF, HSPD1, KMT2C, SUPV3L1, PNISR, DEAF1, BLTP1, IFRD1, CHD1, NUAK2, BAG3, PRR35, ZBTB11, CAMK2N2, CCDC92B, NF1, AKIRIN2, SAMD4B, PSMC4, TBX21, PTX3, PRKG1, DNAH6, MAST4, TYW1B, CELSR3, ITGAV, TSHZ2, CPEB4, C2CD4C, NGFR, KHDRBS1, DCAF8, ISM1, BARHL2, TXNL1, HSPH1, CHORDC1, ATP11B
Column: media-2.xlsx-Supplementary_Table_4-Supplementary_Table_4_410_DEGs_from_A-KINACT_control_cells

Paper: PMC10983958
